Gene lists read by software from the paper's tables and supplementary files (Rummagene). Names were converted to human gene symbols, whatever the organism studied; row order is not kept.

Genes (26): DNM2, SH3TC2, AARS1, HSPB1, YARS1, GJB1, LITAF, MTMR2, FIG4, RAB7A, HSPB8, KIF1B, MPZ, FGD4, NDRG1, TRPV4, PMP22, MED25, NEFL, GDAP1, EGR2, MFN2, PRX, PRPS1, LMNA, SBF2
Column: ijms-18-00770.nxml--Gene
Caption: In this study, a commercial CMT gene panel comprising 27 known disease-causing genes (**Table 1**)  Charcot-Marie-Tooth disease (CMT) 27-gene panel used in the current studyKIF1BMFN2YARSLMNAMPZRAB7ASH3TC2FIG4GARSHSPB1NEFLGDAP1NDRG1EGR2SBF2MTMR2FGD4TRPV4HSPB8LITAFAARSPMP22DNM2PRXMED25GJB1PRPS1

Paper: PMC5412354
